Source: Rummagene, which extracts columns of genes from supplementary tables. Genes are given as human symbols even where the study used another organism, and not in the table's order.

Genes (15): COL5A1 MID1 NES COL1A1 MMD ACSL4 FN1 AKT1 MBOAT7 SPARC COL3A1 GC COL1A2 MMRN1 ERBB2
Column: Table2.docx-0-TCGA

Paper: PMC12040639
